Paper: PMC11930852
Gene lists read by software from the paper's tables and supplementary files (Rummagene). Names were converted to human gene symbols, whatever the organism studied; row order is not kept.

Column: BRB3-15-e70442.nxml-TABLE_2-Unnamed_0; BRB3-15-e70442.nxml-TABLE_3-Outcomes
Genes (6): ITIH1, ITIH2, ITIH3, ITIH4, ITIH5, NFASC
